Paper: PMC10951985 (part 2 of 2)
Source: Rummagene, which extracts columns of genes from supplementary tables. Genes are given as human symbols even where the study used another organism, and not in the table's order.

Column: mmc2.xlsx-DEL_SM_Mutants-Unnamed_8
Genes (1353): SLC30A1, SORBS2, EDN1, TMSB15A, ERAP2, FMO3, ZDHHC2, ZBTB6, CLSTN1, RC3H2, IFI27L2, GALNT10, BCL6, MSRB1, MFAP4, ASB7, SPC24, ADAM19, TMEM64, NPC1, ADAM12, ADAMTSL1, TRIM59, ANKRD13A, BACE1, CCN2, HEY1, SLC47A2, DDR2, PVALB, ARSJ, OLFML2A, CFAP298-TCP10L, SOAT1, ERV3-1, TMEM200A, ZDHHC20, DDB2, ARHGAP11A, ERG28, ST8SIA2, EHBP1, ADNP, ADM, MTSS1, MUSK, CADM3, PDZK1, SAV1, ACACA, CDH11, FNIP1, STEAP3, COL6A1, ARHGEF12, CHCHD10, PLCB4, CCDC28A, EML1, TMEM128, FRS2, GASK1B, SEC24A, FCMR, FKBP7, PAPSS2, DDI2, ZC3H11A, SCAMP1, CYB561A3, MOXD1, BEX1, MAN2B2, TRIB2, P3H1, SAT1, PLXDC2, PSAT1, MBNL2, TAGLN, FDXR, ANKFY1, CAVIN2, NCEH1, EP300, NUF2, GMCL1, BCL2L11, KIRREL1, GLIPR2, FHL3, MARCHF2, HIPK2, ATP8B1, H4C15, PCLAF, ZFP36L1, CA7, GBP3, FOXN3, SH3BGRL, SKIC3, C11orf68, MAP4K5, PTGS1, HBEGF, ABHD10, FMNL3, COX6A2, PIK3R3, SERPINB8, GLT8D2, GSTCD, SMURF2, MNT, CDC50A, U2AF2, DLG5, LOXL3, MYOZ2, CNRIP1, POPDC2, ERBIN, DEFB103B, MYO1B, MANBA, LAMA5, RAB32, GPNMB, SBK3, HPS1, XRN1, LRRC14B, PRKAA1, LRRC39, C1R, DCP2, GPSM2, LRTM1, SIGLEC15, SLC34A2, TLE4, ITGB2, YPEL3, GTF2A1, AHCYL1, KMT5A, BMPR2, ZNF485, STOM, EXTL1, C1orf167, WDFY1, CSTA, DZIP1, SLC29A2, APOBEC2, TTBK2, AK5, EPS15, SLC35B3, ITGA11, H2BC5, SEMA6C, YPEL2, DPY19L3, PRPS2, GAS6, PTGFRN, MTX3, DIP2C, PTPRG, ADORA1, ALDH1L2, TGFBR1, PLAAT5, TCN2, PRR32, PLAT, FZD6, FOCAD, CCL2, C1orf56, TIMP2, CUL4B, PTPRK, PHOSPHO1, SPAST, TTPAL, RTKN2, LARP1, SEPTIN11, IL20RA, LRRC58, TUBB2B, SMPX, SPTBN1, TMEM248, NEDD4L, NRP1, KRT17, GFRA1, FAM178B, PKNOX2, CCDC80, FKBP10, ATF2, WDR26, XYLT2, MYH9, LAMP2, DDAH1, SHCBP1, LAMA4, IGFBP5, BPTF, ATP6V1A, PROS1, SYPL2, GNPTAB, BCL10, DNASE2, CSRP3, CERS2, COL3A1, DTL, SLC6A9, TSPAN4, TRAM1L1, PARP4, GLIPR1, CRIM1, TCF7L1, LAMC1, LAMB1, GOLGA8B, NT5DC2, TEAD1, TAF11L11, SEMA3C, ARHGAP18, LYSMD3, CTTN, MT-ND5, LY96, SLC43A3, TSPYL2, ATF7-NPFF, AMFR, RFLNB, EPHA2, PDE1A, SPC25, DLGAP5, FRMD6, EVA1A, ADAMTS5, KLHDC8B, CCDC159, VCAN, DMBT1, PLIN3, TMX3, TRIM32, RASA1, GJA1, LAMB3, RGPD8, CAPN3, RABGAP1L, AEBP2, ACER2, SNX7, SLC20A1, S1PR2, KLHL11, CTHRC1, RBMS3, PRAG1, TTC39C, TMTC3, AZIN2, PID1, CILK1, KLHL5, TNKS, SETD5, MIS18BP1, ABI3BP, FLNB, PGRMC2, CARMIL1, RAD51AP1, MSTN, PLPP7, DOCK1, TRIOBP, ZNF587, RP2, CST6, MYCBP2, G6PD, LMCD1, COL6A2, CNOT6, FKBP9, NCAPD2, PRAMEF1, COL6A3, SPTAN1, OTOF, KIF20A, IFITM3, PLS3, HSPG2, ADA, SUSD6, NTN4, CD302, BMP4, SEC16A, GNA13, BLOC1S3, TUSC3, NEK7, TBC1D2B, CCNA1, PDLIM1, CASQ2, COL12A1, FSCN1, DPYSL2, PLXND1, PLAG1, H3Y1, PIK3IP1, SHISA4, ISYNA1, RCAN1, RCC2, PROB1, GLS, CAMK2B, IFIT3, SLC30A4, PCNX4, SLC2A4, MYLK, VAMP4, TPBG, NFIX, ANK2, P2RX5, SGPL1, IFITM2, ADPRH, TCF19, SEPTIN4, GNB4, MCFD2, PPFIBP1, FBN1, CBS, ABHD4, TMEM182, SLC2A5, CLSTN2, SLC14A1, AFAP1L1, SV2A, ENTPD4, ANKRD11, IFI6, RRBP1, MAPRE2, PPFIBP2, PROCR, ACTN2, MOV10, F2R, IPO8, TSPAN12, KCTD12, PDCD4, MFSD2A, PHLDB2, CENPK, MTMR3, SLC6A6, VPS13B, MBD3L2, PMP22, USP22, ARHGAP1, CLDN5, FNDC3B, CARD16, RPS6KA2, TPM4, NUSAP1, C5orf46, ANXA2, ATF6B, KHDC1L, LTBP4, CLPTM1L, ROR1, POGLUT2, BBS10, HSPB7, GADD45B, LPAR1, POSTN, CHD3, RGS10, CDC20, TBC1D2, FER, PNMT, HIP1R, HHATL, SP3, ACSM5, P2RX4, ABHD17A, TACC1, SEPTIN5, SASH1, NIBAN2, NUDT11, P2RY6, LRIG1, HMGCR, PLAC9, EFEMP1, KIF2C, COL5A1, HMGN5, TCP11L2, MPHOSPH9, PLK1, HSPA13, GSTM3, LEF1, SLC15A4, MEST, KY, BEST3, SLC43A2, MAP2, COL4A1, CYBA, HRCT1, VIRMA, LRP1, ADSS2, NUP160, RFPL4AL1, ZSCAN4, KLHL31, MT-CYB, KITLG, AMDHD2, TGFB1, ADAMTS2, CDR2L, SPRED1, PLSCR4, FMR1, MYO7B, LMOD2, ALDH2, ECM2, DYSF, GPD1, RAI14, FGFR1, HMGB3, MT1E, ASXL1, ACSL4, ELMOD2, NCAPH, GPR176, AHNAK2, SMIM14, FJX1, ZNF423, STK38L, CC2D2A, CNNM4, IQSEC2, CMBL, MSC, PLEKHA6, MLXIPL, MT-ND6, SPATA18, MT-ATP8, SDSL, CERCAM, NAV1, DNAJA4, ABAT, ALDH3A2, ITGBL1, TBC1D9, PTPN21, RAD18, GNAI1, GATAD1, CFHR1, CREBBP, SLFN12, KDELR3, PUM2, SUGCT, MREG, ATAD2, EOGT, FTL, ACAP2, CCNA2, CCDC85B, PCDHB6, PNP, MOSPD2, DDHD2, CLU, ANO6, HLA-B, SPATA20, MYOZ1, COL4A5, RFPL4A, NOTCH2, KDM3B, RGS14, TMEM14A, RAP2B, CDCA8, CREB3L1, PCLO, MKNK2, PKD2, LASP1, UGGT2, MLPH, SMIM29, SLC25A4, MYL11, LITAF, DTX3L, LIPG, MPZL1, EFR3A, TNNC2, HTRA3, SCRN1, PINK1, FBLN5, RRM2, VEGFB, CIC, UBE4A, CLIP3, PKP4, SLC35F2, HHIP, SLC38A1, GYPC, TSHZ1, ALPK2, FZD2, PPP1R12C, ARL15, FAM111A, DSE, TUG1, KCNMB2, EGFR, MYOT, PJA2, PKIA, AGA, C1orf54, SYT11, TMEFF2, PPP2CB, FLI1, TMEM243, ARL6IP1, FBXO25, LRPPRC, ACTR2, PTX3, COPZ2, B4GALT1, INHBA, ARL4D, AKAP12, EPHX1, SRPX2, PCDHGB7, CCNG2, TBC1D14, CELA3A, STT3B, HS3ST3B1, TGFBR2, EPB41L2, ITPK1, WEE1, ZNF611, CAMK2N1, STX6, FBN2, SFT2D2, EPOR, THRSP, MED23, YES1, MICAL2, DCBLD2, PSG1, ZNF414, NEDD4, ACHE, SQOR, STXBP1, TPM1, RUFY2, SYT6, BNC2, EEF1A2, NPR3, UNC5B, INSIG1, PCSK1N, NOTCH3, AIF1L, PIP4K2A, H3-3B, STARD4, NOG, ZMYM4, TYMP, PRRX1, RBPMS, BPNT2, WNT9A, CSRP1, SLC66A3, SGCE, GALK1, MMP2, PHLDB1, TPST1, SNX9, HSPB2, DRC10, AMIGO2, GGT5, AP1S1, PRSS56, ZWINT, ITGA10, MIDEAS, TAL2, LHX9, GAS2L3, SLC1A5, CDCA3, GRPEL2, ATM, H3C11, ELMO1, TSPAN33, QTRT2, CD70, ANGPT1, SRGAP2B, CMTM3, ZSCAN18, MFGE8, MCM5, AGL, ASCC3, CBX6, PRICKLE2, FAM91A1, RBBP6, PCNX2, MARCKS, DLX1, TK2, CPQ, SPECC1, NPIPA9, PXDN, ITGB3BP, MORC4, CDH2, TMEM171, PDGFA, COL15A1, NUPR1, GNAI2, COL4A2, NHERF2, GSG1, SPOCK1, NKX2-5, PTH1R, PIMREG, ZDHHC17, SLC47A1, CALD1, MACROH2A2, CASS4, MAP1LC3C, MET, ZNF358, PCDHB10, KCTD3, STAG1, NCOR2, PLAUR, PXDC1, WNT5B, HMGCS1, CYFIP2, COX7A1, UBA6, KCNJ2, SIPA1L1, FHIP2A, CEMIP, CCPG1, SLC67A1, PTPRA, GOLIM4, MUSTN1, CSDC2, TUBA8, TCEA3, DNAJC10, TMIE, MT1M, RBSN, LTBP1, HACD2, SGCG, MTURN, WIPF1, CASP2, PDGFC, ZNF260, RUBCNL, BICC1, ITGB5, DRAM1, TWSG1, VPS13C, NECAB3, TSTD1, PYGM, NEK6, FSTL1, NUDT4, PSMB8, POLR2A, TNNI2, COL8A1, LIPA, MDK, SOCS4, ASF1B, MDFIC, PPP6R3, RBM12B, DAB2, RGS4, IFI44, PRKAG3, GNA12, ELOVL4, PHF6, TCAP, MAPK8, SERPINE2, TRIB3, IQSEC1, BCHE, XG, PGM2L1, GPR161, TSR3, SLC3A2, DIPK2A, HELLS, FAP, SBK2, PDGFRB, HLA-E, ADAR, OGA, PIK3C2A, ZBTB41, DLC1, ABCA3, ADAM9, UBE2L6, CTSO, QSOX1, UPP1, BGLAP, PPP2R1B, PTPRM, MBD3L3, USP2, RAD51, ABL1, STBD1, HEXA, ARHGDIB, NDC80, VSTM2L, APPL2, SERPINB9, TBC1D8, LGALS3BP, VPS8, TLR4, MLIP, DIAPH3, TP53BP1, FARP1, NR2F1, HMGA2, CBR3, SLC23A2, PRAMEF2, PBDC1, PLXNB1, ITPR2, MBOAT7, TRIM63, NAGLU, SIX2, TMEM68, SLFN5, PLBD2, CCNB2, PTGDS, JSRP1, SYNE2, SYNJ2, ATP13A2, RTN4R, RNF187, RCN3, MMP19, PARP9, PGBD5, MRC2, PTN, GXYLT2, EVI2A, DPYD, ZKSCAN8, PDCD1LG2, EXT1, FNBP1L, PAMR1, NBEA, ANKRD44, TRIM36, GP1BB, TYMS, SSH1, CPED1, RARRES2, CYSTM1, FKBP11, SSTR5, MYL2, KCNMA1, RIGI, GNE, LGALS8, YIPF7, NOXO1, EFEMP2, FN1, ABCC5, ATL3, ZNF28, LDAF1, TRIO, PRAMEF12, TXLNA, CGGBP1, LAMA2, CTDSP2, CPE, PCK2, FGF1, MINK1, HSD3B7, CCNB1, SUCO, GPD2, NCOA7, TAF11L12, CMIP, EDEM3, RHOQ, UBA7, SRL, LIN7C, LHFPL2, ETS1, CD55, MYOM1, GMFB, SLC15A3, C1orf105, CYBRD1, TMEM156, SECTM1, BIRC5, TMOD3, NT5E, LANCL2, OPRD1, REEP3, SEMA6B, IER3, FBXL3, SACK1D, ENG, NEGR1, UNK, AQP3, HIPK3, SLC24A3, COL1A2, PAPPA, MT2A, TRIQK, CD109, BAZ2A, FLNA, ARPC5, ULBP1, NUP188, CACNB1, CEP44, ITGA1, CKAP4, KRT18, SERPINE1, SEC22B, USP37, SCARB1, ALPL, CDCA4, YLPM1, ATE1, PRC1, FKBP4, PFKP, HES1, RPL3L, NEDD9, OLFML2B, SOX4, MYOF, XPO7, APOBEC3C, BLOC1S6, FAT1, CAV2, MBD3L2B, ZMIZ1, LURAP1L, FHL2, RAB31, MAB21L1, SDC2, HEG1, COL5A2, SRSF6, EPHB2, WNT5A, GCA, AOX1, ASPH, CREBZF, MAP4K4, NCKAP1, SKI, DMD, EBF1, CPNE8, ANTXR1, RBMS2, OSBPL1A, PTBP1, MYH8, ARCN1, NADK2, ANKIB1, HDAC7, F13A1, FCGRT, TLCD3A, PAN3, ADIRF, TERT, TFF3, TRIM7, ARSD, ARHGAP29, MYL3, WDR62, PARP14, MKX, ABCA1, NR1D1, ITGB1BP2, TTYH3, TMEM35B, GNS, ETV3, ABCC4, BBC3, SSBP3, PLAC8, TM4SF1, TOP2A, TP53I11, BAG4, LRIG3, XPOT, COL1A1, NLGN1, ZNF239, BRD4, ABCA7, MT-ATP6, CCND2, SERPINI1, LARP6, NID2, RRAS, LOXL2, RUFY3, ECPAS, TRIM43B, TAGLN3, GNAQ, MARVELD1, PITPNA, PRR5L, PAFAH1B2, LOXL1, MDM2, SUMF1, GOLGA3, PPP1R27, FGF13, RACGAP1, FAIM, UTRN, UACA, TRAM1, MELK, SDC1, TOX2, SNX27, GREM1, DES, NMRK2, MAPKAPK2, DGKA, SHD, EMB, SH2B2, AURKB, RNASE4, ARSL, SEMA3E, MAP1B, TUBG2, NUAK1, TIAL1, CRYAB, COL5A3, ADAMTS1, TRIM43, TMSB4X, SHISA9, SIAE, FSD2, DIO2, COQ10A, WNK1, JAG1, MAPK3, SNRNP200, PGM2, PHGDH, COL11A1, ADAMTS12, BHLHE40, CDV3, RGL1, TLK1, PTPRS, MFAP5, ADCY7, IGF1, KLHL40, GNAT1, BASP1, OAT, B9D1, TMEM181, SH3BP4, ZNF544, OGT, RAB30, HGSNAT, ZBTB7C, FNBP1, LTBP2, TAS1R1, TMEM168, METRN, PRSS23, ABCC3, CSF1, GABPA, NUMA1, SESN2, AXL, SLC7A11, PDK1, MYO6, PXK, CREB5, TMEM233, ATP2A1, FBXO17, TOR1AIP2, FOXO1, PPIP5K2, ORAI3, SLC37A3, NCKAP5, ZNF770, CAVIN4, NOL4L, TMEM255B, TLN1, B3GLCT, IQGAP1, TMSB15B, LHFPL6, MAPK7, TFPI, AHR, DNAJC21, ZNF322, PTCHD4, CXCL12, TULP4, PBLD, SLC30A7, SLN, SPEG, EFNA5, SACK1E, PDLIM2, GMPR, LDB3, TSC22D1, SLC12A2, PARM1, BROX, ELK3, ZCCHC24, UHMK1, ITPRID2, LOX, TFRC, N4BP2L1, NR4A1, AGPAT2, TRIM23, NIPAL3, TOP2B, PTGER4, RNF213, VPS39, PHTF2, NPAS1, EDIL3, ELN, AFAP1, PDCL, SLC48A1, IFT52, JUND, NDRG2, ECE1, CUEDC1, GPT, MTMR6, MTMR12, ARRDC3, ARID5B, RRM2B, ZMYM2, SNRK, IFI30, ATXN7L1, PTGES3L, NF2, CKM, TWF1, FXYD5, ZNRF1, NTM, MARF1, JAZF1, ARID2, VIM, TNFRSF14, GATM, NCOA6, BAX, NFIB, SHTN1, ASNS, WBP1L, C14orf132, MLLT6, RNASET2, CD36, TPST2, ALCAM, CLASP1, TWIST2, GRB10, UMPS, TBC1D5, NPNT, IGF1R, ANKRD28, TNFSF13B, PRCP, FASN, FLT3LG, TRIM22, CPA4, BGN, MYL6B, CHAC1, ADARB1, C6orf62, CLDN11, LEPR, LANCL1, C1S, CLOCK, PSMB9, CLTC, E2F7, MIGA1, RUNX2, LPIN2, MXD4, GAS1, FXYD6, LEUTX, OSGIN2, B3GALT2, CLCN3, MR1, ACTA1, NTF3, SYNGR1, RCSD1, ARB2A, WDR11, PBK, SRRM2, ACSF2, USP34, TAGLN2, FOXS1, IFT80, GNG12, AP1AR, CRKL, STK32B, ANPEP, IFI35, HSD11B2, APP, DEFB103A, IL17B, RECK, DLG1, CACNG1, CCDC8, FAM193B, GSK3A, CSNK1E, RAC3, BACH1, ST6GALNAC4, NID1, SKIL, SLC39A10, ZNF384, XIRP2, FBXL22, TSPAN7, OLFM2, NT5DC3, TCF7L2, BIRC3, RND3, PDGFD, MT-CO1, ZNF618, SAMTOR, SORBS3, XPO6, FBXO8, ZC3HAV1, MACF1, AQP7, TNNC1, RFPL4B, SPIN4, CTSH, PIK3R2, TNS3

Column: mmc2.xlsx-DEL_SM_Mutants-Unnamed_13
Genes (454): PDPN, STK25, MBD3L3, SNF8, EEF2, HNRNPUL1, OAS1, SRL, PPM1B, ARHGAP29, ARRDC3, HNRNPAB, SPOCK1, NPIPB12, IGFBPL1, KRT18, HBA1, CHPT1, ADAMTS7, GPX3, LRATD1, C10orf71, TAF10, RRP36, RFPL4B, PCLO, PTP4A1, CXADR, TRIM49D2, MYOM2, NFIX, PARM1, NEGR1, MYO6, PRAMEF13, HES6, CLU, TMEM50B, KLF18, MX1, BCAS1, TCAP, MXRA5, NPPA, NPAS1, RFPL1, CHCHD10, MAPKAPK2, CDC34, PLTP, SH2B2, UCHL1, ABCF2, PLAC9, PRAMEF19, LIPG, PROB1, TSR3, KRT17, MYH7, AKAP8L, BAG1, FBLN7, SERPINE2, CCL26, PRAMEF5, SYPL2, MIB2, NKX2-5, LGALS3BP, TMED9, CNIH3, PGP, ATF5, ZSCAN18, PCDHB6, TUSC3, KDM4E, AGAP3, ZNF296, MMP24OS, EYA1, CA7, CLDN5, SIAH1, TRIM43B, NECAB3, PLSCR4, TMEM132A, CAPN3, CAVIN2, AOC1, GCA, RRAS, COPRS, MFAP4, MAPKAP1, KRT31, PRAMEF1, LOXL4, CLDN11, MZT2A, SCPEP1, CKMT2, TPD52, PRAMEF2, COL11A1, OAS3, IFIT1, FNDC5, RGS4, SERPINI1, DPPA3, GOLPH3, NPNT, SLC34A2, PTGER4, PTP4A3, ACTN2, IFI44L, CD24, PINK1, ORAI1, RFPL2, SLC2A3, ACSM5, CYTIP, CA2, GLRX5, CARD16, C14orf132, XIRP2, RABL6, EMC10, PCDHB5, CYBA, NDRG4, RFPL4AL1, SSU72L3, COL15A1, ENPP4, BCL3, ISYNA1, VAX2, F13A1, CST6, PRAMEF7, UTS2R, TRIM51, H3Y1, KLF17, CCDC85B, REXO4, PPP1R27, DNLZ, XG, IGFBP6, TRIM49D1, F3, TSPAN7, FABP3, RFPL4A, SSU72L1, HSPA1B, IRF9, CUZD1, MYH3, KDM4F, NMRAL1, TSTD1, PRAMEF15, TMTC3, STEAP3, CCL2, TCEA3, SLC25A29, PARVB, PNP, TM4SF1, ZNF428, SLC14A1, CYGB, ZSCAN4, MACROD1, COPZ2, PRAMEF33, UBTFL1, FOXM1, HEY1, KAT8, TRIR, ARX, NAV3, SEMA7A, IGFBP5, KHDC1L, WIPF3, CD70, H2AC12, ACTA1, ZSCAN5B, APOE, PRAMEF8, APOBEC2, ISG15, SPG7, ZSCAN5C, C1QTNF5, DCLK1, GAS6, FGF7, NPM3, RGR, CAPNS1, GPC2, SLN, FRG2B, PRR32, PCSK9, NDRG1, TERT, GNA14, IFITM3, NES, CFHR1, RCAN2, UBTD1, CDK18, IFIT2, PVALB, FZD9, RFK, MEST, PRAMEF14, KIFC1, ADAMTS4, ZNF239, PLEKHA4, TRIM49B, FAIM2, HES4, COX7A1, DUXB, IFIH1, FAM24B, IFI44, ZNF544, OBSL1, CELA2B, TNFRSF11B, RARRES2, AKR1B10, HTRA1, PRAMEF26, YIPF7, MYH6, FBLN1, TCN2, RHOB, FAM89B, PRAMEF25, HNRNPCL1, ST8SIA2, MR1, HSPA1A, PRAMEF11, IFIT3, PRR5, TRIB2, PCDHB7, TRIM64B, SLC66A2, ARL8A, NEDD9, DNAJB9, PRAMEF4, HBA2, DRP2, MYL2, VSTM2L, MAP2, TAF11L14, PRAMEF10, CCNA1, MZT2B, CRIP1, SSU72L4, SSU72L6, MKI67, SERPINE1, RPS2, PCDH10, ATG4D, HSPA5, MBD3L5, TPGS1, ADA, TAF11L11, SSU72L5, EEF1A2, TP53INP2, ST8SIA5, PDGFRL, EVA1A, PRR7, LRIG3, MRPL23, CRELD2, TRIM43, ABHD17A, HSPB7, CSDC2, TRIM60, C5orf46, MYMX, IFITM2, CAMK2B, MCAM, CRLS1, APOD, TRIM49C, ARSL, BCHE, SCRIB, CAMK2N1, LRRC14B, PARP9, TGFA, DHX32, EPN1, C6orf15, RBP1, MBD3L4, ANKRD13A, KDELR3, PRAMEF9, MAL, LUM, TAF11L13, TAF11L2, BOD1, ADM, TAF11L12, DEFB103B, PRAMEF18, MYOM3, MBD3L2B, NOP53, MYH1, BEX2, LAPTM4B, TRIM49, EHBP1L1, IFITM1, ID1, IL20RA, YPEL3, P2RX5, ZFAND3, DEFB103A, MYH8, ZNF703, TMEM233, PITX3, SCG2, PDGFD, PTDSS2, PRAMEF27, PRAMEF17, CCDC8, VMO1, HEBP2, AEBP2, ELN, MACROH2A2, MSRB2, CDKN1B, NRAP, BAIAP2L1, PGF, PBDC1, COL8A1, HNRNPCL3, HDGFL2, RBBP6, TBCD, CORO6, FMO3, TRIO, PRAMEF6, H2AC7, LOXL3, HNRNPCL2, ADIRF, HSD11B2, MANF, RRAD, PRAMEF20, SAC3D1, ZDHHC7, CLUH, IL17B, SLC47A2, LEUTX, PDIA4, NOG, TFF3, DUXA, NEU4, NPTX2, PRAMEF12, ZNRF1, PABPC4, PCSK1N, EPHA7, TNFRSF21, KIF1C, HSPB2, SSU72L2, CCN2, NEB, TPRX1, ECI1, DDI2, GADL1, MAGEF1, GADD45G, SMCHD1, OAS2, GLI4, EGLN3, DUSP6, PHLDA2, CPHXL, ZNF596, E2F1, HNRNPA0, ZNF705A, CLN6, RERG, DKK1, EFEMP1, LAMA4, C1orf54, INHBA, DIO2, TRIM48, MBD3L2, FGF13, PPP2R3B, TAL2, SLC29A1, STUB1, PEG10
